Gene lists read by software from the paper's tables and supplementary files (Rummagene). Names were converted to human gene symbols, whatever the organism studied; row order is not kept.

Genes (27): CPEB4, CPSF4, DQX1, EIF2B5, GEMIN2, LSG1, LSM1, LSM7, MBNL2, MRPL47, NCBP2, NOL12, PHF5A, POLR2H, POP7, PTCD1, RNASEH2A, RPL35A, RSRC1, RTL3, SECISBP2L, SMAD7, TLR3, TRMT1, TRMU, TTF2, ZC3H8
Column: Table_1.DOCX-0-Gene_name
Caption: expressed RBPs, 54 were associated with prognosis as confirmed by univariate Cox regression analysis (**Supplementary Table S1**)  Click here for additional data file

Genes (27): A1CF, BRIX1, CTIF, DDX39A, DDX55, EXOSC3, EZH2, KHDC1, MRPL51, NIFK, NOL10, NOP58, NOVA2, NPM3, PABPC3, PRPF19, RIOK1, RNASE1, RPL22L1, SF3B6, SNRPA1, SNRPG, TARBP1, TRMT2A, UPF3B, WDR3, ZCCHC24
Column: Table_1.DOCX-0-Gene_name_1
Caption: expressed RBPs, 54 were associated with prognosis as confirmed by univariate Cox regression analysis (**Supplementary Table S1**)  Click here for additional data file

Genes (9): A1CF, EIF2B5, LSM1, LSM7, MBNL2, RSRC1, RTL3, TRMU, TTF2
Column: fgene-11-00185.nxml--Gene
Caption: nine RBPs were analyzed by multiple stepwise Cox regression to construct a predictive model (**Table 2**)  Multivariate Cox regression analysis to identify prognosis-related hub RBPsLSM1MBNL2A1CFEIF2B5TTF2TRMULSM7ZCCHC5RSRC1

Paper: PMC7066120
